Gene lists read by software from the paper's tables and supplementary files (Rummagene). Names were converted to human gene symbols, whatever the organism studied; row order is not kept.

Genes (6): GAPDH, MMP1, MMP11, IL6, IL10, IL17A
Column: ijms-22-00371.nxml--Gene_Symbol
Caption: Master and RealTime ready Custom Single Assays (Roche, Mannheim, Germany) and primers (listed in **Table 4**)  RealTime ready Custom Single AssaysMMP1MMP11IL1αIL6IL17AIFNβ1NFκB1β-actinGAPDHGene SymbolIL10

Paper: PMC7795480
